Gene lists read by software from the paper's tables and supplementary files (Rummagene). Names were converted to human gene symbols, whatever the organism studied; row order is not kept.

Genes (9): TP53 RAD52 PLK1 WEE1 PKMYT1 ATR PRMT5 WRN USP1
Column: fonc-15-1577468.nxml-Table_1B-DDRi_Subclass; Table3.csv--ddri_class

Paper: PMC12185500
